Paper: PMC8977554
Source: Rummagene, which extracts columns of genes from supplementary tables. Genes are given as human symbols even where the study used another organism, and not in the table's order.

Column: Table2.xlsx-Rehmannia-6-Genes_n_449
Caption: Click here for additional data file
Genes (441): ABL1, ABO, ACADM, ACAT1, ACE, ACE2, ACP3, ADAM17, ADAM33, ADAMTS4, ADH1B, ADH1C, ADH5, ADK, ADORA2A, AGXT, AHCY, AK1, AKR1B1, AKR1C1, AKR1C2, AKR1C3, AKT1, AKT2, ALAD, ALB, ALDH2, ALDOA, AMD1, AMY1A, AMY1B, AMY1C, AMY2A, ANG, ANXA5, APAF1, APCS, APOA2, APRT, AR, ARF1, ARF4, ARG1, ARG2, ARHGAP1, ARL5A, ARSA, ATIC, ATOX1, AURKA, AZGP1, B3GAT1, BACE1, BAG1, BCAT2, BCHE, BCL2L1, BHMT, BIRC7, BLVRB, BMP2, BMP7, BPI, BRAF, BST1, BTK, C1R, C1S, C8G, CA1, CA12, CA2, CANT1, CASP1, CASP3, CASP7, CAT, CBR1, CBS, CCL5, CCNA2, CCNT1, CD1A, CD209, CDA, CDC42, CDK2, CDK5R1, CDK6, CDK7, CES1, CFB, CFD, CHEK1, CHIT1, CLEC4M, CLIC1, CLK1, CLPP, CMA1, CPB1, CRABP2, CRAT, CRP, CRYZ, CSK, CSNK1G2, CSNK2A1, CTNNA1, CTSB, CTSD, CTSF, CTSG, CTSK, CTSL, CTSS, CTSV, CYP19A1, CYP2C8, CYP2C9, DAPK1, DCK, DCPS, DCXR, DDX39B, DDX6, DHFR, DHODH, DOT1L, DPEP1, DPP4, DTYMK, DUSP6, DUT, EEA1, EGFR, EIF4E, ELANE, EPHA2, EPHB4, EPHX2, ERBB4, ERI1, ESR1, ESR2, ESRRA, ESRRG, F10, F11, F2, F7, FABP3, FABP4, FABP5, FABP6, FABP7, FAP, FCAR, FDPS, FECH, FGF1, FGFR1, FGFR2, FGG, FHIT, FKBP1A, FKBP1B, FKBP3, FNTA, FOLH1, G6PD, GALE, GALK1, GART, GATM, GBA1, GC, GCDH, GCK, GLO1, GLRX, GLTP, GM2A, GMPR, GMPR2, GNPDA1, GP1BA, GPI, GRB2, GSK3B, GSR, GSS, GSTA1, GSTA3, GSTM1, GSTM2, GSTO1, GSTP1, GSTT2B, GSTZ1, HADH, HAGH, HCK, HDAC8, HEXB, HGF, HINT1, HK1, HMGCR, HMOX1, HNF4G, HNMT, HPGDS, HPN, HPRT1, HRAS, HSD11B1, HSD17B1, HSD17B11, HSP90AA1, HSP90AB1, HSPA1A, HSPA1B, HSPA8, ICAM2, IGF1, IGF1R, IL2, IMPA1, IMPDH1, IMPDH2, INSR, ISG20, ITGAL, ITK, ITPKA, IVD, JAK2, JAK3, KAT2B, KDR, KIF11, KIF5B, KIT, KMT5A, KYAT1, LCK, LCN2, LDHB, LGALS2, LGALS3, LGALS7, LGALS7B, LPA, LSS, LTA4H, LTF, LYZ, MAN1B1, MAOA, MAOB, MAP2K1, MAPK1, MAPK10, MAPK12, MAPK14, MAPK8, MAPKAPK2, MDM2, ME2, MET, METAP2, MIF, MME, MMP1, MMP12, MMP13, MMP16, MMP2, MMP3, MMP7, MMP8, MMP9, MTAP, MTHFD1, NCS1, NDST1, NME2, NMNAT1, NMNAT3, NNT, NOS2, NOS3, NPR3, NQO1, NQO2, NR1H2, NR1H3, NR1H4, NR1I2, NR1I3, NR3C1, NR3C2, NT5M, NUDT9, OAT, OTC, PADI4, PAH, PAK5, PAK6, PAPSS1, PARP1, PCK1, PCMT1, PCTP, PDE3B, PDE4B, PDE4D, PDE5A, PDHB, PDK2, PDPK1, PGF, PGR, PIK3CG, PIK3R1, PIM1, PITPNA, PKLR, PLA2G10, PLA2G2A, PLAT, PLAU, PLEKHA4, PLG, PLK1, PMS2, PNMT, PNP, PNPO, PPARA, PPARD, PPARG, PPCDC, PPIA, PPP1CC, PPP5C, PRDX5, PRKACA, PRKCQ, PROCR, PSAP, PSPH, PTK2, PTPN1, PTPN11, PYGL, QPCT, RAB11A, RAB5A, RAB9A, RAC1, RAC2, RAF1, RAN, RAP2A, RARA, RARB, RARG, RBP4, REG1A, REN, RFK, RHEB, RHOA, RIDA, RNASE2, RNASE3, RNASE4, RND3, RORA, RTN4R, RXRA, RXRB, S100A9, SDS, SEC14L2, SELE, SELP, SERPINA1, SETD7, SHBG, SHMT1, SIRT5, SNRPA, SOD2, SORD, SPARC, SPR, SRC, SRM, ST14, STAT1, STS, SULT1A1, SULT1E1, SULT2A1, SULT2B1, SYK, TAP1, TEK, TGFB2, TGFBR1, TGFBR2, TGM2, TGM3, THRA, THRB, TK1, TNK2, TNNC1, TPH1, TPI1, TPSB2, TRAPPC3, TRDMT1, TREM1, TTPA, TTR, TYMP, TYMS, UAP1, UCK2, UMPS, VDR, WARS1, WAS, XIAP, YARS1, ZAP70

Column: Table2.xlsx-Formulation_1-Genes_n_52
Caption: Click here for additional data file
Genes (52): ACADM, ACE, ACE2, ACTA1, ACTN4, ADAMTS13, ADCY3, ADIPOQ, ADIPOR1, AGER, AGT, AGTR1, AHSG, AKR1B1, ALB, APCS, AR, CCL5, CRP, DPP4, F7, GC, HGF, HMOX1, HSD11B1, IGF1, IL6R, KDR, LCK, LCN2, LGALS3, MME, MMP3, MMP7, MMP9, NOS3, NR3C2, PADI4, PARP1, PLAT, PPARG, RBP4, REG1A, REN, SELE, SELP, SHBG, SOD2, SORD, STAT1, TYRO3, VDR

Column: Table2.xlsx-Formulation_2-Genes_n_41; Table2.xlsx-Formulation_5-Genes_n_42
Caption: Click here for additional data file
Genes (41): ACADM, ACE, ACE2, AKR1B1, ALB, APCS, AR, CCL5, CRP, DPP4, F7, GC, HGF, HMOX1, HSD11B1, IGF1, KDR, LCK, LCN2, LGALS3, MME, MMP3, MMP7, MMP9, NOS3, NR3C2, PADI4, PARP1, PLAT, PPARG, RBP4, REG1A, REN, SELE, SELP, SHBG, SOD2, SORD, STAT1, TYRO3, VDR

Column: Table2.xlsx-Formulation_3-Genes_n_52
Caption: Click here for additional data file
Genes (51): ACADM, ACE, ACE2, ACTA1, ACTN4, ADAMTS13, ADCY3, ADIPOQ, ADIPOR1, AGER, AGT, AGTR1, AHSG, AKR1B1, ALB, APCS, AR, CCL5, CRP, DPP4, F7, GC, HGF, HMOX1, HSD11B1, IGF1, KDR, LCK, LCN2, LGALS3, MME, MMP3, MMP7, MMP9, NOS3, NR3C2, PADI4, PARP1, PLAT, PPARG, RBP4, REG1A, REN, SELE, SELP, SHBG, SOD2, SORD, STAT1, TYRO3, VDR

Column: Table2.xlsx-Formulation_4-Genes_n_41
Caption: Click here for additional data file
Genes (40): ACADM, ACE, ACE2, AKR1B1, ALB, APCS, AR, CCL5, CRP, DPP4, F7, GC, HGF, HMOX1, HSD11B1, IGF1, KDR, LCK, LCN2, LGALS3, MME, MMP3, MMP7, MMP9, NOS3, NR3C2, PADI4, PARP1, PLAT, PPARG, RBP4, REG1A, REN, SELE, SELP, SHBG, SOD2, SORD, STAT1, VDR

Column: Table1.xlsx-Genecards-Gene_Symbol_n_193
Caption: Click here for additional data file
Genes (178): ACE, ACE2, ACTN4, ADAMTS13, ADIPOQ, AGER, AGT, AGTR1, AHSG, AIF1, AKR1B1, ALB, ALOX12, AMBP, ANGPT1, ANGPT2, ANGPTL2, ANGPTL4, ANGPTL8, APELA, APOA1, APOB, APOC3, APOE, APOM, AR, ATL1, B2M, BDKRB1, BDKRB2, BGLAP, BMP6, CCL2, CCL5, CCN2, CCR1, CCR2, CCR5, CD2AP, CD36, CDH1, CETP, CHI3L1, CHKB, CNDP1, CNDP2, CRP, CST3, CYBA, DEFA1, DEFA3, DPP4, EDN1, ENHO, ENPP1, F7, FABP1, FCN3, FGF21, FGF23, FLT1, FN1, FNDC5, GAS6, GC, GDF15, GHRL, GIPC1, GPX3, GREM1, HAVCR1, HBA1, HFE, HGF, HIF1A, HLA-A, HLA-B, HMGA2, HMGB1, HMOX1, HP, HSPA4, ICAM1, IGF1, IGFBP1, IGFBP3, IGFBP4, IGFBP5, IGFBP7, IL19, IL1B, IL1RN, IL6, INS, IRS2, KCNQ1, KDR, KL, KLKB1, KNG1, LAP3, LCN2, LEP, LGALS3, LRG1, MB, MBL2, MCAM, MERTK, MIOX, MME, MMP3, MMP7, MMP9, MPO, MTHFR, NAGA, NAGLU, NOS3, NPHS1, NPHS2, NPPA, NPPB, NR3C2, OGN, PKD1, PKD2, PLAT, PODXL, PON1, PON2, PPARG, PPARGC1A, PRKCB, PRL, PROC, PTGDS, PTPN2, PTX3, RARRES2, RBP4, REG1A, RELA, REN, S100A1, S100A4, SDHB, SELE, SELP, SEMA3A, SERPINB7, SERPINE1, SHBG, SLC6A6, SMAD1, SMAD2, SMAD4, SOD1, SOD2, SORD, SYNPO, TFF3, TGFB1, THBD, TNF, TNFRSF11B, TNFRSF1A, TNFRSF1B, TYRO3, UCP1, UCP2, UCP3, UMOD, UTS2, VCAM1, VDR, VNN1, VWF

Column: Table1.xlsx-OMIM-Gene_Symbol_n_183
Caption: Click here for additional data file
Genes (180): ACADM, ACTA1, ADCY3, ADIPOR1, AGT, ALMS1, ALX3, ANGPTL3, ANKRD23, APCS, ARV1, ATF6, ATP1B1, AVPR1B, BGLAP, C1QA, C1QB, C1QC, CAPN10, CASP10, CAV3, CCDC28B, CCK, CCR5, CD1D, CD244, CD34, CD8A, CELA2A, CFH, CFHR1, CFHR3, CFHR5, CFLAR, CIDEC, CLCNKA, CMKLR2, COL4A3, COL4A4, CPS1, CREB1, CRP, CRTC2, CTLA4, CTRC, CX3CR1, CXCR4, CYP4A11, DCAF17, DDOST, DGKD, DGUOK, DNMT3A, DPP4, E2F2, ECE1, EIF2AK3, ERO1B, ERRFI1, F5, FCAMR, FCN3, FN1, G6PC2, GAD1, GCG, GCKR, GHRL, GJA4, GLI2, GNB1, GPD2, GPR161, GPR35, HJV, HK2, HMCN1, HSD11B1, IFIH1, IL10, IL1A, IL1B, IL1RN, IL6R, ILDR2, INSIG2, IRF2BP2, IRS1, ITPR1, KCNH1, KHK, KLF11, LARS2, LCK, LEPR, LEPROT, LGALSL, LMNA, LPIN1, MGAT4A, MGST3, MMACHC, MPV17, MPZ, MSH6, MSTN, MUC1, MYD88, NAT8, NCSTN, NEUROD1, NLRP3, NOTCH2, NPHP1, NPHS2, NPPA, NR0B2, NR4A2, PADI4, PARP1, PBX1, PEA15, PIGR, PLA2R1, PLCD1, PLEKHH2, PODN, POMC, PPARG, PPOX, PPP1R15B, PPP3R1, PRDM16, PRDX1, PROC, PTGS2, PTPN22, PTPRC, PTPRN, RC3H1, REG1A, REN, RESP18, RGS5, RNPEPL1, SCN10A, SDC3, SELE, SELENON, SELL, SELP, SGIP1, SHC1, SIX3, SLC11A1, SLC16A1, SLC19A2, SLC2A1, SLC40A1, SMARCAL1, SMPDL3B, SOX13, ST3GAL5, STAT1, STK17B, TAL1, THADA, TNFRSF8, TP73, TPM3, TRIT1, TTC7A, UCN, UGT1A1, USF1, VANGL1, YBX1, ZEB2, ZFP69, ZMPSTE24

Column: Table1.xlsx-Combined-Gene_Symbol_n_358
Caption: Click here for additional data file
Genes (340): ACADM, ACE, ACE2, ACTA1, ACTN4, ADAMTS13, ADCY3, ADIPOQ, ADIPOR1, AGER, AGT, AGTR1, AHSG, AIF1, AKR1B1, ALB, ALMS1, ALOX12, ALX3, AMBP, ANGPT1, ANGPT2, ANGPTL2, ANGPTL3, ANGPTL4, ANGPTL8, ANKRD23, APCS, APELA, APOA1, APOB, APOC3, APOE, APOM, AR, ARV1, ATF6, ATL1, ATP1B1, AVPR1B, B2M, BDKRB1, BDKRB2, BGLAP, BMP6, C1QA, C1QB, C1QC, CAPN10, CASP10, CAV3, CCDC28B, CCK, CCL2, CCL5, CCN2, CCR1, CCR2, CCR5, CD1D, CD244, CD2AP, CD34, CD36, CD8A, CDH1, CELA2A, CETP, CFH, CFHR1, CFHR3, CFHR5, CFLAR, CHI3L1, CHKB, CIDEC, CLCNKA, CMKLR2, CNDP1, CNDP2, COL4A3, COL4A4, CPS1, CREB1, CRP, CRTC2, CST3, CTLA4, CTRC, CX3CR1, CXCR4, CYBA, CYP4A11, DCAF17, DDOST, DEFA1, DEFA3, DGKD, DGUOK, DNMT3A, DPP4, E2F2, ECE1, EDN1, EIF2AK3, ENHO, ENPP1, ERO1B, ERRFI1, F5, F7, FABP1, FCAMR, FCN3, FGF21, FGF23, FLT1, FN1, FNDC5, G6PC2, GAD1, GAS6, GC, GCG, GCKR, GDF15, GHRL, GIPC1, GJA4, GLI2, GNB1, GPD2, GPR161, GPR35, GPX3, GREM1, HAVCR1, HBA1, HFE, HGF, HIF1A, HJV, HK2, HLA-A, HLA-B, HMCN1, HMGA2, HMGB1, HMOX1, HP, HSD11B1, HSPA4, ICAM1, IFIH1, IGF1, IGFBP1, IGFBP3, IGFBP4, IGFBP5, IGFBP7, IL10, IL19, IL1A, IL1B, IL1RN, IL6, IL6R, ILDR2, INS, INSIG2, IRF2BP2, IRS1, IRS2, ITPR1, KCNH1, KCNQ1, KDR, KHK, KL, KLF11, KLKB1, KNG1, LAP3, LARS2, LCK, LCN2, LEP, LEPR, LEPROT, LGALS3, LGALSL, LMNA, LPIN1, LRG1, MB, MBL2, MCAM, MERTK, MGAT4A, MGST3, MIOX, MMACHC, MME, MMP3, MMP7, MMP9, MPO, MPV17, MPZ, MSH6, MSTN, MTHFR, MUC1, MYD88, NAGA, NAGLU, NAT8, NCSTN, NEUROD1, NLRP3, NOS3, NOTCH2, NPHP1, NPHS1, NPHS2, NPPA, NPPB, NR0B2, NR3C2, NR4A2, OGN, PADI4, PARP1, PBX1, PEA15, PIGR, PKD1, PKD2, PLA2R1, PLAT, PLCD1, PLEKHH2, PODN, PODXL, POMC, PON1, PON2, PPARG, PPARGC1A, PPOX, PPP1R15B, PPP3R1, PRDM16, PRDX1, PRKCB, PRL, PROC, PTGDS, PTGS2, PTPN2, PTPN22, PTPRC, PTPRN, PTX3, RARRES2, RBP4, RC3H1, REG1A, RELA, REN, RESP18, RGS5, RNPEPL1, S100A1, S100A4, SCN10A, SDC3, SDHB, SELE, SELENON, SELL, SELP, SEMA3A, SERPINB7, SERPINE1, SGIP1, SHBG, SHC1, SIX3, SLC11A1, SLC16A1, SLC19A2, SLC2A1, SLC40A1, SLC6A6, SMAD1, SMAD2, SMAD4, SMARCAL1, SMPDL3B, SOD1, SOD2, SORD, SOX13, ST3GAL5, STAT1, STK17B, SYNPO, TAL1, TFF3, TGFB1, THADA, THBD, TNF, TNFRSF11B, TNFRSF1A, TNFRSF1B, TNFRSF8, TP73, TPM3, TRIT1, TTC7A, TYRO3, UCN, UCP1, UCP2, UCP3, UGT1A1, UMOD, USF1, UTS2, VANGL1, VCAM1, VDR, VNN1, VWF, YBX1, ZEB2, ZFP69, ZMPSTE24
